Paper: PMC9393010
Gene lists read by software from the paper's tables and supplementary files (Rummagene). Names were converted to human gene symbols, whatever the organism studied; row order is not kept.

Column: peerj-10-13922-s006.xlsx-Supplemental_table_2-id
Caption: Then, cholesterol-related genes were extracted from MSigDB, with a total of 345 cholesterogenic genes (**Table S2**)  The cholesterogenic genes expression of 183 tumors and 30 normal tissues  Click here for additional data file
Genes (324): AACS AANAT ABCA1 ABCA12 ABCA2 ABCA5 ABCA7 ABCG1 ABCG5 ABCG8 ACACA ACACB ACADL ACADVL ACAT2 ACSS2 ACTG1 ADH4 ADIPOQ AGO1 AGO2 AGO3 AGO4 AGT AGTR1 AIFM1 ALB ALCAM ALDOC ANTXR2 ANXA13 ANXA5 APCS APOA1 APOA2 APOA4 APOA5 APOB APOBR APOC1 APOC2 APOC3 APOC4 APOD APOE APOF APOH APOL1 APOM APOO ARL4C ARV1 ATF3 ATF5 ATP2B1 ATXN2 AVPR1A BTK CALM3 CARD11 CARM1 CAV1 CAV2 CBS CCND1 CD24 CD36 CD48 CD55 CD79A CD9 CDH13 CDKN1A CETP CHD9 CHKA CLN3 CLU COLEC12 CPEB2 CREBBP CRH CRP CSN1S1 CTNNB1 CXCL16 CYBA CYBB CYP51A1 CYP7A1 DAG1 DGAT2 DGKQ DHCR24 DHCR7 EBP ECH1 EDN1 EEPD1 EGF EHD1 ELOVL6 EP300 EPB41L4A EPHX2 ERLIN1 ERLIN2 ERRFI1 ETHE1 FABP5 FADS2 FASN FBXO6 FDFT1 FDPS FGF1 FLOT1 FLT4 FOS FOSB FOSL1 GGPS1 GHSR GLDC GNAI1 GNB3 GPAM GPER1 GPIHBP1 GPLD1 GPS2 GPX8 GRAMD1A GRAMD1B GRAMD1C GSTM1 GSTM2 GUSB HDAC3 HDLBP HELZ2 HLA-DRB5 HMGCR HMGCS1 HPR HSD17B7 HSD3B1 HSD3B2 HTR1B IDI1 IDI2 IKZF1 INHBA INSIG1 INSIG2 ITLN1 JAG1 KDM1A KDM1B KDM3A KDM4A KLK3 KPNB1 KRAS LAMTOR1 LAT LAT2 LAX1 LBR LCAT LCK LDLR LDLRAD4 LDLRAP1 LGALS2 LGALS3 LGMN LIPC LIPG LMF1 LPA LPL LRP1 LRP6 LRP8 LSR LSS LYN MAL MAL2 MALL MAOB MAPK8IP1 MBTPS1 MBTPS2 MED1 MLC1 MOV10 MPO MSI1 MSMO1 MSR1 MTF1 MVD MVK MYLIP NACC2 NCOA1 NCOA2 NCOA6 NCOR1 NCOR2 NEFL NFE2L1 NFIL3 NFKBIA NFYA NFYB NFYC NPAS4 NR1H2 NR1H3 NR1H4 NSDHL NTRK3 OSBPL7 PAF1 PAG1 PARP1 PCSK9 PCYOX1 PCYT2 PDK3 PI4K2A PIKFYVE PLA2G10 PLA2G2A PLA2G2E PLA2G7 PLAUR PLPP6 PLSCR1 PLTP PMVK PNRC1 PON1 POR PPA2 PPARA PPARD PPARG PPT1 PRKAA1 PRNP PTCH1 RAN RPL14 RPS26 RXRA RXRB S100A11 SAA1 SAA2 SAA4 SAR1B SC5D SCAP SCARB1 SCARF1 SCD SCRIB SEC14L2 SEC23A SEC24A SEC24B SEC24C SEC24D SELENON SELENOS SEMA3B SERPINA12 SHH SIRT1 SLC35D4 SMARCD3 SMO SOD1 SORBS1 SORL1 SP1 SQLE SRC SREBF1 SREBF2 STAB1 STAB2 STAR STARD4 STOM STX12 STX5 TBL1X TBL1XR1 TGS1 TH THBS1 TIMM10 TM7SF2 TMEM176B TMEM97 TNFRSF12A TNRC6A TNRC6B TNRC6C TP53INP1 TREM2 TRH TRIB3 TTC39B UBA52 UCN3 UTS2 VLDLR ZC3HC1
